Gene lists read by software from the paper's tables and supplementary files (Rummagene). Names were converted to human gene symbols, whatever the organism studied; row order is not kept.

Genes (7): BBS9, C2, C3, C4A, C6, C9, PLAC8
Column: ao6c05813_si_001.pdf-5-Atom_1; ao6c05813_si_001.pdf-7-Atom_1

Genes (8): BBS9, C12orf57, C2, C4A, C5, C6, C7, PLAC8
Column: ao6c05813_si_001.pdf-6-Atom

Genes (7): C2, C3, C4A, C5, C6, C9, SUPT20H
Column: ao6c05813_si_001.pdf-6-Atom_2

Genes (7): BBS9, C2, C5, C7, C9, PLAC8, SUPT20H
Column: ao6c05813_si_001.pdf-7-Atom_2

Genes (8): BBS9, C2, C3, C4A, C5, C6, C9, PLAC8
Column: ao6c05813_si_001.pdf-8-Atom_2

Genes (10): C12orf57, C2, C3, C4A, C5, C6, C7, C9, PLAC8, SUPT20H
Column: ao6c05813_si_001.pdf-8-Atom_3

Paper: PMC13584782
